Paper: PMC11814191 (part 2 of 4)
Source: Rummagene, which extracts columns of genes from supplementary tables. Genes are given as human symbols even where the study used another organism, and not in the table's order.

Column: 41467_2025_56821_MOESM3_ESM.xlsx-Supplementary_Data_8-Unnamed_6
Genes (1492): SARS1, COL11A1, EGR3, ARHGAP42, ERRFI1, ASTN1, ARHGAP36, DMTN, DNAAF1, DNAI4, FBLN1, PCP4, KCNK9, GPC1, NEDD9, PDE4DIP, WDR72, CLIC6, PMAIP1, MUSK, LCN12, ABAT, KCNA3, SLC2A14, CDH12, PM20D2, TMEM31, MPZL3, DSEL, CCDC68, ATP1A1, HDAC9, M1AP, NHSL3, CPNE5, LTA4H, TACR3, OLFML2A, WFDC1, SLITRK1, TMEM61, ANXA9, FLNC, NCEH1, S100A10, TGFBR3L, NOTCH3, RTN3, FOLR1, ELAVL4, ZNF334, COL13A1, TMEM196, CCDC181, PDZRN4, SLC44A4, KRT8, TM4SF1, CD79B, CDC42EP3, GRIA3, MYO1B, SCUBE1, LAMB1, SCNN1B, STMN2, NXF2, COL3A1, APCDD1, FBXO2, MISP, RGS11, WIPF3, ASTN2, CHL1, IER3, KLHL1, DMRTA2, SNED1, ILDR2, DGKB, TEX14, ENTPD2, NEGR1, GRAMD1C, SLC25A27, TAFA4, PCDH10, CLVS2, CDK18, PAPPA2, SMOX, FAT4, BCAM, GPRC5A, YAP1, TUFT1, SNAI2, PPP1R17, UPK3A, DCC, ZNF750, WLS, GABRG1, TNS3, SYT9, NDNF, PTCH2, STX1A, SORBS1, TDRD1, CDH7, MAFF, H2AC25, GABRQ, SPOCK3, ADAMTS4, DMRTA1, MGST3, HSPB1, GNG5, LAMB2, IQUB, ACTN2, MYH6, TMEM132C, RSPO3, ECRG4, HS3ST4, NLGN1, HOOK1, HSPA2, PPP1R13L, MARCHF10, ASAP3, HSPB7, CNTN2, TSPEAR, UNC13D, KCNJ5, KCNA1, DACH1, FAM86B1, C6orf132, FAIM2, ZNF418, LRRC23, SCARA5, GLRA3, CLCNKA, LY6G5C, STRA6, AGR3, ARMH1, QRFPR, SDR16C5, PCP4L1, DYSF, DNAI3, RGS4, KDF1, PDLIM1, CBS, AIF1L, ZFR2, HPSE2, DDIT4L, CORO2A, ZNF365, H2BC6, TEAD2, SEMA4A, PTBP2, F3, ENPEP, CACNA2D4, CEP85L, POGZ, CX3CL1, S1PR3, CYP39A1, POTEI, CFAP221, AMIGO1, PLSCR4, TYW3, ENOX1, SAXO4, WDR93, DNAH9, RAB3B, HPN, COL6A2, ATP1A2, PCDHB1, USH1C, USP27X, PROM1, ZBTB18, GALNT18, MCHR1, CCDC30, OSR2, STMND1, ECHDC2, SFRP2, TGM2, FZD1, SLC25A25, NIPAL1, SMARCD3, FILIP1, PIK3R3, COL6A3, CERKL, L3MBTL4, CXADR, STIP1, CAMSAP3, KMT5C, LRRN2, GRIK4, RUNDC3B, RALYL, CRIM1, IRS2, RBP4, HTR2C, KCNK15, CES4A, CHST9, SLC30A8, KRABD3, PTGS2, FSHB, HAS2, EYA2, CD9, GPM6A, MYLK, GRIA1, MRO, MAEL, TNFRSF12A, MAP3K14, NMT2, PITX1, CSRP2, DAPL1, COBL, IGDCC4, NMNAT2, TFPI2, METTL27, SPATA18, BTBD19, SVIL, ITGB8, P2RX2, SCN9A, TUBB4B, PDLIM7, WNK3, CAP2, CFH, FHOD3, PPFIA4, SIX4, CNTN5, MSX1, DENND2C, TTC22, NR4A1, TMC2, ATP6V1C2, ITPR2, PALMD, KCTD8, LIPG, GRP, TTLL8, SLC2A3, TENM3, PTGIS, CCND1, JPH4, SPTLC3, ADAMTS12, CCDC187, SGCZ, NEB, DDAH1, CSMD3, MT2A, CASZ1, FRZB, SINHCAF, CSH1, CAVIN1, AHNAK2, IL20RA, EPHA10, PRR15, CA12, ISM2, ZNF560, NTM, FSD1L, ZFAND2A, RPRM, RBMS1, CIART, MAPK8IP1, C10orf67, CACNA1E, LRP4, IGSF8, CYP11A1, OCLN, RHBDL1, PTCHD1, PCYT1B, KANK4, DSP, PRR16, FAM47E, DCHS2, RSPH9, ANGPTL4, MRAP2, BMP2, KDR, COL6A1, ISL1, SLC6A5, EFCAB7, IGFL4, UAP1, AMHR2, SYT3, MT1X, ADARB2, PCDHA6, FBXL7, COL17A1, LGR5, HSPB6, IGF2BP2, COL28A1, AMOTL2, TNFAIP6, PNMA6F, PACSIN3, PCDH17, LGI2, TAC4, RERG, PEBP4, CREG2, ANKRD35, PLOD2, FN1, RASGRF2, PDE1C, CLCNKB, EPS15, NEUROD1, XDH, KCNC2, MDH1B, CIB2, KCNJ9, CIMAP1C, CFAP210, CRABP2, CSMD1, SRF, GTF2IRD1, NLRP2, ANKEF1, MACIR, GAMT, TDRD15, BMPER, IL6R, PPL, EDN3, SULT1C4, FERMT1, PLPPR4, PACSIN1, NRIP3, SLC1A6, SLC30A10, MSI1, POTEM, CDHR5, SSC5D, SOX9, FAAH, FAM171A2, ZNF804A, CNTNAP2, H4C14, FOSB, GRID2IP, TUNAR, NPHP1, DYRK3, DNAJB1, JAM3, WNT9A, SPAG6, TRIOBP, SPARCL1, IL1RAPL1, CDO1, BMP6, ID1, GABRG2, SEMA6B, TCIM, PRDM10, OSCP1, NHLH2, KIAA1549L, DRC11, POTEH, JUN, PCSK2, PRKG2, ASB15, LRRC42, C1RL, NOS1AP, RHEX, AIM2, PKP3, BAIAP2, CAMK2A, B4GALNT3, LRRIQ1, TDRP, PRMT8, SUSD5, EFNA3, SMARCA1, PRPF38A, ZCCHC18, MIDN, KCNG3, EPHX1, CCDC175, ADGRD1, ITIH5, PRSS8, RHOBTB3, CYSLTR2, GLRA2, LVRN, HSPB8, SSX2IP, LPAR1, EFEMP1, PITX2, ENTREP1, NPTX1, PYGO1, MAPK4, SDK1, SELENBP1, RND3, HEG1, CCN1, ARC, PRSS56, FAM81B, CALCB, SOAT1, NELL1, TCP11X1, PLCD3, PRKAB2, WDR31, SRPX2, TSPAN11, TPPP3, MUC12, TMOD1, ERICH3, SMTNL2, NEBL, FADS1, NKAIN3, BMAL1, PWWP3A, HS6ST2, FRMPD2, VSIG10L2, GRIK1, EGR2, KCNK2, GOLGA8M, SFTPD, FBXO32, KCNK3, SLC24A2, GPER1, ARMC12, EPS8L1, TWIST1, RRAD, ACOT11, ARNT, LASP1NB, SLC27A3, DRC3, SERTAD2, SAA2-SAA4, CBX2, ERBB4, INAFM1, NFIC, LRRTM2, PRR15L, COL8A1, LMCD1, RIMS3, PITPNM3, ARG1, CP, SLC16A12, SAMD11, AGBL1, NPFFR2, NAALAD2, LYNX1, EFHD1, ADAMTS1, PHYHD1, TMEM119, HEPHL1, FSCN2, CSHL1, COL2A1, RNF175, TEAD4, FIGN, TBX20, SYDE2, ADAMTS3, GRM7, GRM8, ENAH, KCNK1, MEOX2, TIMP3, CTSV, BEND5, GAP43, DHCR24, KIRREL3, NRXN1, SP8, CDKN1A, CRYM, ZFHX4, HFE, KCTD21, NAT16, CADM2, CRY2, C1orf226, TNNT3, PRKCI, RHOU, C1orf53, RSBN1, TMPRSS6, OSMR, TFCP2L1, DIPK2A, C1orf52, CCDC86, ANKRD42, DMGDH, H2BC21, RNF182, DSCAML1, SMYD2, MAP1LC3A, TPBG, NKX2-5, NECAB2, GALNT12, CUX2, SLC26A2, RGL3, ARHGAP32, TGFB1I1, CACNA2D1, ARHGAP29, GPD1L, TMCC3, GMPR, CYP4F3, FAM110C, CACNG7, PID1, KIF9, CALB1, WDR86, KIFAP3, KLHDC9, PNMA5, PKN2, CPTP, DOK7, PNMA8C, TMEM109, AGT, NRBP2, USP43, TRPV4, C7, ENAM, CHST8, NFASC, LDHAL6B, SLC22A3, CA10, VWA5B1, C21orf91, FLRT2, FRAS1, ESPN, RBMS3, CCDC158, CFTR, NEFM, MB, CD24, UBXN11, VCAN, DEFB132, SNCA, ST6GALNAC3, CNGA1, LHB, FOXL2NB, CALB2, SLC29A2, ADH1A, PTPN13, KIF18A, RHBDL2, FOXJ1, LIPN, TEKT1, ATP1B2, FMO1, RPL5, H2AC19, RNPC3, SAA2, SLC8A1, DCDC1, ZNF703, GFPT2, TDRD12, FSD1, HSPA1A, SPAAR, PHLDB2, RAB25, MERTK, HSPA6, PLCD4, SPAG4, FAM162B, SLC5A8, ELOVL2, CITED1, ANOS1, CDH10, EPHB4, TNC, RELN, HSPA1B, BRINP2, TMIE, PIAS3, FOSL1, CCNA1, SLC40A1, SPMAP2L, PDLIM3, CDH11, TBX19, SYTL4, CASKIN1, GPC6, SMIM10L2A, GATA3, COL1A1, ACTA2, H2AC18, PLG, GAL, FAT3, STARD9, DNAH12, MYBPHL, KIAA0319, GRHL1, EMP1, BHMT2, ERICH5, CTH, BRINP3, MAB21L1, GREM2, MUC5B, TNFSF9, SASS6, CRYZ, AMER2, CRY1, CELSR1, SERPINE1, MGARP, SSX5, TSHZ2, PALM, LYVE1, CD34, FAM13C, ZSWIM2, ALPK2, CLDN3, POU2F3, PAK5, PRRG4, NUPR2, FBXO17, TEK, AP1G2, DTNA, WFDC2, RND1, PAPPA, LIMA1, PLD5, COL26A1, CCDC33, EXTL2, TRIM61, H2BC18, IGSF9B, FILIP1L, PCDH15, RGN, SLCO4A1, KLHL21, A2ML1, SPEG, MLF1, NECTIN3, ANKRD24, RNF207, CACHD1, RASD1, TUB, SLC1A3, FBLN5, MPP2, IL6, SPHKAP, TPM1, NWD1, MEDAG, GRID2, SLC29A1, PTX3, SLIT3, EFEMP2, GJA1, ZNF662, MKX, GRIN2C, TPM2, CSDE1, CAV1, ITGA8, TWIST2, TTLL7, BCO2, SERPINH1, PKD1L1, DLG2, ANKRD18B, RP1L1, APC2, ANGPTL7, CNOT12, ACKR1, ZNF423, ERG, ARL4D, TNS2, LRIG3, TSHB, ACAN, DLK1, KCNIP4, CA8, CIRBP, ZIC1, TMEM26, IGF2, VIT, EPN3, CRH, C22orf42, PLCL1, NRK, TTLL10, TMEM255B, ANGPTL5, GPR162, SAXO5, LMNA, ASXL3, NT5E, CSH2, CCDC85A, CIBAR2, FFAR4, FRMD3, ACVR1C, TENT5C, FERMT2, WDR47, ZNF326, CLDN18, SH3GL3, GPC4, TMEM217, RGS22, CAMK2B, H3-7, PRDM16, C9, EYA1, AVPR1B, HACD1, CFAP52, CREB5, ID4, PEG10, DLL4, INSYN2B, BBOX1, IL5RA, UBXN10, IFT140, TSPAN1, IQANK1, MAPK13, CCDC148, USP44, KCNH3, BNC2, SLC2A1, EVPL, RMDN2, EPHA3, GLI3, LRRTM3, DYNC2H1, CALCRL, ATXN7L2, SNX7, MCOLN3, HIF3A, S100A13, SORCS1, NR5A1, APBB1, SNTG2, FNDC3A, BICDL2, KCNC4, MEAF6, ROR2, ENO3, SLC39A4, PLEKHD1, CTNNAL1, FNBP1L, GHRHR, TMEM190, BCL6, RNF11, APLN, CFAP46, SHOX2, RTN4RL1, NCDN, SATB2, GH2, SULF1, GFRA1, PHF13, CLU, GH1, MAST4, TMEM178A, ZNF648, LRFN5, GNGT1, SLC8A2, ZNF804B, MPL, CNKSR3, SYT10, SNX22, COLEC12, EXPH5, EDA, TNNT1, ZNF185, TM7SF2, PLEKHG6, CCN2, TSPAN12, TMEM47, CPA5, FAM184A, CLDN1, SLC38A11, MAK, CDH8, FUT1, ACTRT3, COL25A1, PAK3, PFKFB2, CDC42EP4, GFRA2, DOCK4, MDFI, ASIC3, LDB2, GIPC2, LMTK1, IL17RD, FGF19, COL4A1, ITM2A, SEMA4G, ADGRL2, KYAT3, FADS2, SST, NES, ATP5PB, ADAMTS5, PDE6A, ZNF354C, PTN, CGA, CDH1, SLPI, CHD1L, GDPD2, EGR4, ADGRL3, SCGN, EDIL3, NR2F1, B3GNT7, MRC2, ADPRHL1, USH2A, PBX1, FREM1, FZD7, RAC3, NR0B1, TENM4, PRAME, REM2, IFI44, BAMBI, DCAF6, TCF7L1, PDGFRB, DMD, LAMC2, TCEA3, DNALI1, TMTC2, LMX1A, FZD4, KCNQ5, ALS2CL, SEPTIN5, UBALD1, COL23A1, ISLR, ARID5B, COL16A1, NOL4L, ARX, ODF2L, TTC34, GLT8D2, POMC, CFAP95, EYA4, ASB5, CDH22, ERICH2, TRAF3IP2, C1orf115, KLC3, POTEG, RSPH4A, BEND2, MECOM, RSKR, SRSF11, SSPN, MDGA1, MCL1, GALR1, RERGL, FBXW12, SUGCT, CCDC24, CYS1, PPM1L, AKAP5, CXCL13, TSC22D1, CAMK1G, NFIX, SLC17A8, ETNPPL, SPON1, DLEC1, EFNB3, PLCH2, USP53, POSTN, SLC6A9, CFAP276, DNTTIP2, BHLHE41, RORB, TRIP6, FBXO27, CTSK, ITGB6, MORC1, TSLP, SEC14L6, MAP1B, SLC2A10, SFRP1, NR6A1, ELF3, PRKG1, DDR2, ZBTB7B, KLHL41, RPE65, TEX26, PDE4D, STK32A, MYO1E, UGT2A1, C1S, PHACTR3, NAB2, TESC, ANKRD6, SLC37A2, AXDND1, RTL5, PATJ, TFPI, GNAI3, TNFRSF11B, SACK1H, PCDH18, PLEKHG3, TMEM244, F2RL1, SSTR3, SMAD9, TUBB2B, ABCC9, CRIP2, STUM, TSPAN2, ACADL, TSC2, LMO4, DIXDC1, MXRA8, PDZRN3, ANXA3, OTUD7B, SLC32A1, NYAP1, ITGA2B, GNG3, MNS1, GATA2, JPH1, SLC28A3, SNCAIP, NID2, SLC7A11, FBN2, PRNP, PRTG, COL5A2, PCDH19, SSTR2, GNRHR, ABCC8, SPP1, PNCK, LOC102724594, TMED5, KLHDC8A, GRB10, NDFIP2, CYBRD1, PLEKHA7, IRF6, PDGFA, SEMA3B, ADH1B, CALCA, NGFR, ELAPOR1, H4C15, DNAJA1, TMPRSS15, TP53AIP1, SPTBN5, REEP6, ACTG1, SELENOF, CFAP144, FRMD4B, PIH1D2, NHERF1, NEURL1B, KRTCAP3, TBC1D1, MEX3A, NNAT, STOX1, ADCYAP1R1, FAM117B, BLCAP, C1R, KLF10, NCMAP, CYB561D1, PPP1R16A, HSPH1, SHH, HRH2, NECAB1, TGFBI, SIX2, MMP14, SLC27A6, CACNA1A, KCNE4, RASEF, SEMA7A, VASN, MFAP2, LRRC1, TMEM184A, CHRDL1, ESM1, SOX5, PRSS12, RNF128, NPAS4, EGFR, RBM24, BCHE, SLC44A5, SV2B, AMY2B, PHGDH, COLGALT2, CFAP69, ADAM15, DGKK, CEND1, SIX1, SLC25A24, IGF2BP1, AMPD2, TAGLN3, LRRC8B, RNASE1, SLC12A1, TMEM45B, CCDC85B, ALDH4A1, VSNL1, PLA2G1B, VMO1, PLEKHG4B, EPHA7, POTEF, FMO5, INHA, GFRA3, PAM, MAP3K21, GAS6, KCNH6, SLC25A43, PKP2, PPP1R36, CLDN4, SOX14, SERPINF1, RFX8, RPS6KA6, RORC, TSPAN33, SPATA6, CDKN1C, RADX, CCDC69, LLGL2, EHD2, SEZ6L, PCOLCE, KNDC1, TGFBR3, SHROOM4, SMIM1, MT3, SMIM24, ARPP21, STEAP3, KIAA0040, GARNL3, WNT11, APOD, AR, CTSE, CLDN9, MAP3K19, HMOX1, SH2D4A, CDH2, MYOF, LOXL2, EGFLAM, SKIDA1, TRMT9B, ZBTB16, GPRC5C, HK2, SCNN1G, B3GALT1, BGN, CT45A1, GUCA1C, NIBAN2, MS4A8, ZBTB7C, NFIL3, LANCL3, MAB21L2, GRTP1, ABCA2, PAQR9, GSTM2, PLAG1, GPX8, GLRB, ETNK2, CYP26B1, ACTA1, DMAP1, TIPE3, CGREF1, EBF1, C2CD4A, DNAJB4, FKBP5, LRRC17, BOC, ZCCHC24, GPR61, SERTAD1, SRRM4, OLAH, TLCD4, TESK2, LOX, IGFBP5, MAGI3, KRT19, PRKD3, PLIN5, OCRL, SERTM1, CLMP, FLVCR2, FAM107A, KCNN3, KCNA4, MGP, RUNX1T1, TACR1, FOXL2, SPX, MEIS3, ZG16B, BSPRY, WWTR1, IGF2BP3, EPS8L2, CKMT2, ERF, KCNH5, CYGB, KLHDC8B, C21orf58, CAPSL, YES1, SERPING1, SLCO4C1, CCND2, GNB3, SAA1, HYAL4, ESRRB, TMPRSS11A, NFATC4, EPPK1, LAMP5, RPH3AL, MYOM1, STXBP6, FLRT3, GRB7, P3H2, PDGFD, FAM110B, PABPC4L, CCDC102B, SPSB2, TKTL1, SLC38A3, RIMS4, KCNH1, LRRC39, CEP295NL, SGSM1, QPCT, OSR1, CDH3, ITGBL1, GABRA5, NPW, SAXO2, CACNG8, CNTN3, UPP2, EPHX2, GRIN2A, ADGRV1, ODAD2, LONRF3, SEMA4F, TMEM255A, CHRNA2, CLUL1, SPATA9, KCTD4, PTPN14, GPC3, TCF4, CFAP300, FKBP4, ASGR1, DPYD, AHDC1, PRLHR, COL4A2, POU6F2, DSG2, ARMC3, CSGALNACT1, PAMR1, PCDH9, ZFPM2, HMGA2, KCNA5, CYP2J2, EPHB6, DRC1, CITED2, KRT18, PEX19, CFAP47, PRG4, ONECUT2, LRRN3, FAM171A1, MAP2K3, ZIM2, LAMC1, CACNA1C, BMP4, MAOA, AGBL4, PLEKHB1, MME, GJD2, NUDT16, CEL, CGN, EPYC, CIMAP3, RGS2, PTGFR, EFS, PPME1, ADAMTS9, LRRN1, SLC4A10, NCAM2, ONECUT1, BCR, CDH13, TRDN, ID3, RCAN2, H3C13, H2BC26, HOXB6, CRYAB, COL5A1, NNMT, NPR3, TRPC7, ST6GALNAC5, LZTS3, AGRN, RSPH1, PCDH7, CTXND1, MEGF10, CDC42EP1, FMOD, MYH7, LPP, BAG3, MXRA5, H2BC5, CACNA1H, UACA, TNMD, LMOD1, CCDC8, MINAR1, PWWP3B, GCK, LGI1, HYDIN, HPCAL4, CALD1, ATF3

Column: 41467_2025_56821_MOESM3_ESM.xlsx-Supplementary_Data_8-Unnamed_8
Genes (1238): PDLIM2, YIF1A, UGGT1, TMED9, L3MBTL4, TNFRSF19, RASD1, PHETA2, ACSS1, TNFSF11, EDA2R, TRAPPC14, MSN, TNFRSF18, CTSF, CARMIL1, CES5A, GALR1, ZFY, SPTLC3, SELENOM, MMP19, RIPPLY2, GAS6, PHACTR2, FKBP11, CA5A, FAM163A, CHGB, AVPI1, GRIN2C, SMIM10L2A, TWF2, PLAGL1, NIBAN1, SRPK3, FJX1, TNF, SLC7A5, RMND5A, MS4A4A, PTHLH, SALL4, SLC2A4, EVC, VAMP8, SEC11C, LARGE2, TMEM217, C1QL1, C1orf122, ZBTB38, SRPRB, P3H3, YPEL4, DNAI3, RETREG2, SLC39A11, GANAB, PCDHAC2, CERK, PROB1, HTR5A, MKKS, BET1, MYBPC1, CYB5R1, NUCB1, GRSF1, BMP1, SLC39A7, SLC1A4, SLC1A2, ARHGEF2, PRTFDC1, DPP4, SYT12, CDV3, TNNC2, ASAP3, UNC5C, PXT1, SDR42E2, KCNIP3, WIPI1, LMOD3, MOGS, STUB1, TRPM2, TSR3, PNLDC1, DLK1, CACNA1G, UCP1, DOK4, B2M, CDK15, MANBA, ALYREF, SLK, LZTS1, CNR1, PAMR1, GLB1L, FOXK1, SLC16A4, CCL3L3, THEM5, EPHX2, IER3, CNMD, CASR, PADI2, PRPH2, ENPP2, NME1, PCDH8, DIO2, GADD45A, YRDC, MBOAT1, SIX2, NFE2L1, TMEM171, FAM184B, CALU, BSG, HBEGF, ATP2B2, CARMIL2, HTR2A, SFN, MFSD2A, SLC49A4, DOCK2, HLA-B, GPM6B, WFS1, KRTCAP3, ZMYND12, GABRB3, ADCK2, CLDN7, NCEH1, SEZ6, FOLR2, GALNT16, PHKG2, EEF1A2, AUH, PLAU, LRPAP1, RBM24, FADS3, AUP1, CD151, RHBDF2, NAXD, AKAP17A, LONP1, GAA, ENGASE, SLC45A1, TSHB, MTCL1, SLC52A2, MAP3K8, COMMD7, SLC33A2, PYROXD2, DPP3, ANKRD37, ARPC1B, KCNQ1, PARVB, ADAMTSL1, NSMCE3, NKRF, IL1B, OLFM4, PRSS51, PDK2, SPTY2D1, TMEM187, SLC1A6, SOS1, CPT2, CLSTN1, GOLT1B, ALDH3B1, TCHH, NDUFB4, CHCHD10, FAT1, AGA, SEMA3B, BCKDHB, GOLGA6B, CCL20, CPOX, SLC35A2, CHSY1, CHRNA6, CLPTM1L, RHBDL1, ADAM23, APOE, LAMB2, TRIB3, F8A1, CAMK2N1, KIF26A, PHPT1, DUS1L, SDF2, MGLL, ECH1, SMARCD2, TMTC4, NR4A1, TMEM205, FKBP10, SHMT2, NBL1, LRRN4CL, TPM1, ASMT, GRIN2A, P2RY2, LRRC3B, EDN2, EIF2B3, ERP29, DDX51, ABHD17A, ACOX2, HES6, TMPRSS12, ACADS, RRP36, GLT8D1, TM7SF3, SFTPD, COL9A2, RET, C1RL, PGM1, TRABD2A, APOL1, CNTN4, COL7A1, BTN3A2, CST3, EIF3B, RHCE, TXNDC15, PINK1, CDH13, C17orf58, HTATIP2, PDE4D, PLEKHA3, SALL1, MRPL37, FIBIN, RPP40, GPR139, MAN1B1, FAM237A, RNF152, C5orf47, FEZ1, CLMN, SMPDL3A, TNFAIP3, RORC, CCZ1B, DERL1, ATPAF1, KLHL42, CD320, EYS, FGF12, PROZ, TXNL4A, ARHGAP28, IER5, ZDHHC9, AK4, PLET1, P4HB, HRAS, TSPAN2, TMEM35A, HYAL3, PTPRN, TMPRSS11A, FGF19, RGS7BP, MAN2A2, GNL3, ANKH, TTN, CEL, CALCB, TMEM200C, PHGDH, MTHFD2, KCNS3, C9orf153, BANP, DMC1, RGS2, GJB5, POLR3K, EDIL3, PDE10A, FAM114A1, ASB4, H1-10, CLGN, COCH, IL1A, OAF, EDAR, FMN1, CD58, MAP2K2, LCN2, FBXW5, PYCR1, CD99, SOX14, RPS2, TMEM223, PTGES3L, AMIGO2, CLVS2, GDPD5, B4GALT2, DHDDS, CRH, WARS1, JUN, ALDOC, IARS1, NOMO3, CFAP61, LGI2, MYORG, GDE1, BRIP1, CNNM2, PPARA, PCP4, IL18BP, PITPNA, DNAJB2, GNPTG, TPRA1, MAPK4, SLC30A2, CNNM4, ARTN, XPOT, CEBPG, PPIB, GLA, MN1, ATRAID, CHRNB4, B3GALT4, CYTL1, ELAVL2, PDE3A, SARS1, WRNIP1, INPPL1, LDLRAP1, KRT23, ANXA2, NR4A2, NETO2, NUDT8, ARX, DYTN, TMEM129, CYP27B1, JTB, MCOLN3, SLC3A2, COL9A3, SRM, ANXA11, ATP6V0E2, UPK3A, SH2D4A, CIROZ, LRRC10B, ATP6V0B, CLSTN3, PPARG, CHST7, GRB7, IHO1, ASB5, CHRNA3, SLC37A2, RGS6, GNB1, MMP9, ZNF536, PGAM5, LPL, MINDY3, SLC39A3, SIL1, TMEM208, PTP4A2, UBE2Z, TCIM, NAB1, SPATA18, TIRAP, COMP, B3GAT3, ARID3A, LURAP1L, CCNDBP1, ESRRA, ZNF667, C1GALT1C1, CD63, NELL2, FNDC4, SLCO1C1, TFDP1, ASB2, LGALSL, SHROOM4, TMEM147, NFIL3, SDF4, KCTD16, HTR4, LANCL1, KCNK6, TMEM258, LGALS3BP, GLB1, DCSTAMP, KLHL13, CREG1, THY1, KCNA1, PRSS8, RRBP1, LGMN, KLF11, RAB42, SESN2, SLC44A1, CD55, AGXT2, BEST1, YIF1B, GDF10, COL8A1, PIGS, PPP2R5B, SLC38A8, PDIA4, GTPBP6, PAM, CCN2, STARD10, CLNK, GLIS3, B3GNT9, ABHD12, GALNT6, CAD, SLCO4A1, TIMP4, SLC38A4, ERICH2, RILP, NMRAL1, ARID5B, DDB2, TMEM42, OTOS, SLC2A10, NCSTN, HTRA1, ACBD3, SAP30L, SQOR, CGA, LPAR2, MXD4, SSU72, OTUD1, EMC7, CA2, GARIN1B, IQCJ-SCHIP1, CEBPB, IQGAP2, ATF5, FRK, DNER, GNG11, GOLIM4, DSG2, S100A16, BAG1, MECOM, TRIM45, BDKRB2, ATP6AP1, SERINC2, ZNF185, CTXND1, SAXO4, GLMP, TEAD4, ISOC1, NUDT18, MEIS1, BRI3, CLEC4F, ALDH1L2, EDF1, DDIT3, CDK2AP2, NFKB2, UCHL1, DNAJB4, ATF4, CNKSR1, CALCA, TP53I13, NPDC1, SMCO1, DECR2, DAAM2, CD80, HEXA, KIT, BLOC1S4, NOMO2, SLC1A5, RAPGEF1, ETNPPL, CPNE8, LBH, DNAJC1, PLXNA4, GABRG3, ECEL1, TESC, P3H4, GABRG2, VANGL1, TTR, SPATC1L, MARCHF11, ST14, RASGRP3, TFB2M, SMPD1, MSRB2, PID1, CREB5, PSAP, IGSF1, PRKG1, ALDH1L1, SERTM2, LAMP1, CDK2AP1, HSPA5, KLF14, CORIN, ADSS1, TUBGCP4, RIOX2, CD24, F8A3, KIAA1549, MKNK2, DUSP8, DOCK8, PI4K2B, CDH11, ZDHHC12, TMEM132A, CCRL2, GOT1, JAM2, CTSD, P2RY6, B3GLCT, BLTP2, SLFN5, SDF2L1, COPG1, AIMP2, PRAF2, CHRNA5, HDLBP, PCDHB14, SLC5A1, CRTAP, ARFGAP1, ITGA9, EIF2AK3, IL20, RFTN1, NKAIN1, ST6GALNAC4, FGF1, SCARB2, PDXK, KCNJ8, TCTN3, DDO, SLC44A5, GOLM1, CYB5R4, NUCB2, CTSV, CLEC3A, GPAA1, ZSCAN20, SLC40A1, TRIB2, PMP22, SLC12A8, GSTP1, CCR7, MYO10, LOC102723475, SLC25A48, TTYH3, GPR161, TOX, SVOPL, RGCC, SCUBE1, MIEN1, PPIC, TDRD6, HSPB6, INHBC, TMEM74B, AKAP12, B3GALT1, GATA3, ANGPTL6, RCC2, TXNDC12, SPNS2, ATF3, ADAMTS19, PACSIN3, PLD1, RNF187, PHLDA3, GUSB, ORAI1, TBCEL, CSMD2, GXYLT2, MIF4GD, KLF6, IGF2R, SLC45A4, MAGED1, ODC1, MANEAL, PELI1, ZDHHC2, ABCA8, HYAL2, COMT, TTC9, FKBP7, TRIM55, KDM1A, MANSC1, GRAMD1B, C21orf91, TNFRSF1A, GPR39, ZDHHC16, IRX3, REDIC1, SHFL, CD44, ENO3, NRIP1, PGP, PRDX4, LAMP5, BACE2, NPEPL1, RABAC1, LMF2, YIPF3, HMX3, DDOST, LY75, TNFRSF10B, PRUNE2, RTN4R, CHRNA2, FAM107B, ITGA8, FRS3, PANX2, RGS9BP, ITFG1, TRIM16, PLD5, IMPA2, KDELR3, SART3, LRP3, CCNA1, PDK4, ENPP1, CD36, SPINK4, TMEM214, RAMP1, HLA-DQA1, CNPY2, MMP24OS, CADPS2, RIMKLA, TMEM132D, NMRK1, POPDC1, GADL1, COL19A1, EIF4EBP1, AKAIN1, ALDH18A1, FAM53A, EVA1C, PIGW, SLC25A39, AKR7A2, BBC3, HEMK1, RELL1, DXO, MANF, MAGI3, BCAR3, RER1, LMAN2, PSAT1, SSTR2, CDON, SLC38A10, COL17A1, CNNM3, IFT20, RDH12, RDH10, MBTPS1, RETSAT, PLA2G15, DAB1, RRAS, AXDND1, GCAT, GNAL, PDIA6, GPT2, KDELR2, ZMYND19, PODXL, ERGIC3, INHBE, RAPGEF3, HPSE2, CDCA2, TFPI2, LILRB5, RGS3, C1QTNF6, ENDOG, MFSD12, EVC2, VKORC1, TNFRSF10C, RCN2, GRM4, SH3BP4, CHRNB3, SIAH2, ANKRD9, ABCB5, RAB21, DUSP4, GREM1, SYT4, TMEM218, SCN5A, GLRA3, CCDC149, KDM1B, STK32B, ZNF598, KLHL5, ETS2, LINGO4, QSOX2, OPN3, MYO5C, TMEM203, PXMP2, YTHDF1, SFT2D2, PLOD1, TYRP1, P2RX5, RUNDC3A, MICALL1, NAXE, PEX6, SLC6A6, MARCHF9, OCIAD2, CIMAP1B, NSMF, SEC24A, PRSS56, HTATSF1, POGLUT1, SMPDL3B, PAX5, TNFRSF11A, CDR2, TAPT1, MOB1B, NCLN, PODXL2, BCAS1, CHPT1, HS3ST1, ADO, CCDC197, TNFSF13, PTPRG, NRAP, AGTRAP, CREB3L1, PITPNM1, ESRP1, PTGS1, FBXL6, CBS, HLA-F, ECI1, SLC50A1, ERLEC1, ACACB, NSF, C1orf56, CKAP4, SLC44A3, GABRA5, HEATR5A, DIRAS1, TMEM59, ZNF385D, VWA5B1, TLCD1, HSPA1A, ARPC5L, CTDNEP1, HTR1A, SYTL1, TENT5A, SLC7A2, TPH2, KCNK15, TNFSF12, FSTL4, HTR1F, ADCY3, TLCD2, TNFRSF9, HSPB8, SLC35B3, KMO, LIPG, HUNK, SCYL1, HYOU1, TAF10, KCNF1, PIWIL1, LHX3, PAPPA, VWA3A, HSP90B1, LAMP3, SIK1, ASS1, FUCA2, BDNF, HLA-C, CTSA, GLRA1, C11orf24, ZKSCAN3, POU4F3, ARSA, RBFOX1, DHRS11, SERPINI1, DCAF12L2, MSC, TMED10, CDH8, FZD7, LRRC8D, MYO5B, PARM1, LPAR1, SOAT1, COMTD1, TECTA, MIA3, ALPL, SHC4, LINGO2, P4HA2, PIERCE2, FDXR, ATP13A2, NR4A3, POU3F2, CNTN2, ZBTB10, RASL10B, PLPP3, MCAM, CEBPD, PLA2G7, PON2, GALNT5, NLRX1, CYB561, CD5L, BAG3, E2F7, IL15, TRAF2, BUD23, PPP1R14B, SUMF2, HLA-A, PRL, SHB, RPN2, SAMD13, LSMEM1, MCEE, CRELD2, GRIK3, TMEM259, HPCAL1, TPBGL, CCDC15, PDCD7, KCNA2, CHPF, ARVCF, SNF8, MYO1C, C17orf67, TMEM250, SLC7A1, KLHL35, PRLR, SAC3D1, PLPP5, CHST1, CFAP58, CD302, SLC13A2, ST8SIA2, SSR2, GNGT1, RTN4RL2, CDCA7L, UNC5B, SHC3, LRRC3, SOD3, C11orf68, PIGT, TMEM200A, SPINDOC, GFRA1, SLC12A4, TMEM163, CAP2, ABCB10, FAM89B, ZNF296, SP8, CERS3, GDF15, SNTA1, ADM2, JMY, EDEM2, CUTA, VEGFD, ACOT13, SLC39A14, OS9, EEF1B2, PARVA, DOK6, KIRREL3, RALBP1, TRPA1, BAG2, KCNH5, ELOVL4, PLXNA3, RNFT1, TNFRSF21, TMEM9, ZC3H12C, P3H1, LSM14B, DRD2, TMEM132B, SEL1L3, HGH1, LRRC59, LRP8, CASK, SLC43A1, NUDT4, PDIA3, NENF, NRBF2, BTN3A3, BTN3A1, BPNT2, PCK2, LMO4, SURF4, PTPRH, SSR1, SLC17A9, C3orf80, LEMD2, STS, C1QTNF1, PRSS23, HR, IL2RA, GNB4, PTGFRN, HES4, CBLN1, RCAN1, TMEM63B, TOX3, UBALD2, COPZ2, NECTIN1, ARFGAP3, PHYH, TFAP2C, IRS1, CKMT2, B4GAT1, SORCS1, VWC2, TAPBPL, KLHDC7B, NAGLU, CD207, RCN1, NOMO1, NT5M, BRINP1, WLS, HEPACAM2, ITM2A, DNASE2, ENDOD1, PIGZ, UBFD1, C19orf73, RAB13, FKBP9, LRFN5, PI4KA, SEC61A1, B3GALT6, SPOCK2, NAPRT, NFKB1, JMJD8, POU2F3, FBXO40, GTPBP2, GARS1, CPT1A, GFPT1, DNAJC4, RFTN2, GBA1, SF3B5, CPEB2, ZBTB22, ISL1, TMED3, FICD, MAP3K5, ENDOU, FAM43A, UNC119, SPINT1, CASZ1, CD14, PCDH7, CSGALNACT1, BRSK1, CERCAM, RAB33A, HINT1, PRKG2, GPD1, TMEM26, GPR6, SPX, ANKRD66, VAV2, RGS7, SATB1, FOS, QDPR, PPARGC1A, KCNE1, COPRS, ADGRD1, PAX2, RHOBTB1, SLC17A6, TMEM140, CALR, PLG, DPP7, CDC34, NXPH4, MOCOS, MBOAT4, SLC38A3, DOLK, HCN4, BLM, GSDMC, RTCA, CXCL3, BCL11A, USP43, RAB3A, CDHR5, CRAT, ROBO2, P4HTM, NSMCE1, NAGA, SNTG2, MARCHF2, EPB41L3, SLC6A9, PIGA, ZPBP, ANKRD13D, MYOM2, CTPS1, LOXHD1, SLC39A13, NXPH1, TMEM179B, PDS5B, MLKL, ZNF691, SRD5A3, ASAH1, GLB1L2, DPH2, HEXB, MYO1B, VSIG10L2, ERBB2, CGREF1, YIPF2, EID2, RHOC, GSK3A, GUCY1A2, RASGRF1, TLCD3A, CREM, RSKR, PDZK1IP1, SV2C, CD81, PDGFRL, TTLL8, PELI3, SCGB2A1, PSMG1, P4HA3, FCAMR, LARP6, POPDC3, KCNQ2, SYT7, B4GALNT1, HEG1

Column: 41467_2025_56821_MOESM3_ESM.xlsx-Supplementary_Data_8-Unnamed_12
Genes (975): ESRRG, SCNN1B, RPGR, TANK, DNAH9, ZNF697, BICDL1, STRBP, AR, CAPG, SCNN1G, PIK3R1, RERG, EPHX1, BLCAP, CRPPA, DNAJC5B, CFAP52, IL6R, AGFG2, PTCHD1, SLC6A9, MYH11, ASAP3, FGF13, PLEKHG3, PRKD3, C1orf116, ITGA10, NPTX2, LMBR1, YARS1, TOB2, ERMAP, NTNG1, MT-ATP6, ZMYND8, CBS, RAB3C, ANKEF1, ERRFI1, ELAVL2, PHLDA1, TECPR2, MRPL24, PLEKHG5, ACADL, ATAD2, LRRIQ3, LRRN2, FAM110C, DPYD, RAB3B, NAIP, MT2A, BTBD19, ZFPM2, GHRHR, REEP2, ASB15, FGF14, C6orf89, F10, MCMDC2, AIM2, ADPRHL1, ATAD3A, HS6ST3, CCDC175, BSND, YBX3, NALF1, NELL1, PDK4, FOXO1, RHEB, IL20RA, CNTN3, SYT14, CRYBG3, DCC, DAAM2, ERV3-1, AK1, F5, BCHE, MT-CO1, CLASP1, RPS27L, GUCA1C, TPRG1, ADCY2, KREMEN1, PWWP3B, NEBL, ARL4D, PIP5KL1, H2AC25, PKD1L1, APOL3, GP2, GPC1, TUBA8, CPTP, PRKAR2B, GGT7, SIMC1, C2orf92, EDEM2, RANBP3L, RALGAPA2, TFEB, PXDNL, CYP4F22, INSR, MIDN, ENOX1, TMTC4, SPIDR, A4GALT, JPH4, FBXO32, GBA2, PHLDA3, AGR3, CYP4B1, HSPA2, CDCA4, SNAI2, MPZL2, SERTM1, SGCZ, HSPG2, STK35, MNX1, MT-ND2, RAB40C, SSBP2, CDKL4, USP31, KCNH3, C6orf141, MPZL3, SLC45A3, VCF2, PLP2, POMC, DMRTA2, ATP8A2, DYRK3, CLIC5, CDC25B, AVPR1B, PCMTD1, PMAIP1, ATP1A1, TRMU, RIPOR2, MRPL40, GLDC, CCDC8, SLC30A7, HAGHL, PEX2, RSPO3, TLE1, MFGE8, CDH12, SPATA6, MT-ATP8, SLC19A2, PRKG1, LRRN3, ACTR3C, SURF4, PFKFB2, TTLL6, PHEX, SDCBP2, MT-ND3, CACNA1C, RNF144A, RAD9B, GALNT2, KNOP1, SLC35E2B, TPO, RNF212B, CDH2, HCN1, IER5L, REPS2, SIX4, LMO4, LRIG3, DGKK, ZNF557, KIFC2, AOC3, SYNE2, ABI3BP, MYH14, CYP27B1, MSRB1, CABYR, ENO1, TNS3, TGOLN2, PRKCE, ZNF750, PON2, SLC2A14, SLC16A12, MERTK, CRIM1, FBXL16, TMEM100, ATP6V0E1, CAMTA1, LRRC7, KCNH5, WNK3, P3H2, PEMT, CD164L2, PPP5C, IRX5, CLYBL, RRM2B, CIMAP3, H6PD, PRKAG2, GREB1L, ADRA1D, ST6GALNAC3, RBFOX3, ATP11A, CAPS, CNST, PDZD9, TTLL8, ARHGAP8, NRG1, SLCO5A1, SKIDA1, RPL3L, ENPP5, GRTP1, HSPB3, DMRTA1, ANKRD36C, GPC6, SMC6, GMPR, LLGL2, PARD6B, GAP43, SYDE2, SLC16A8, SCIN, POTEJ, TRIM29, KCNG3, CYP4F12, DHRS7, LAMA3, LDLRAD3, SRPX, SNX16, BBOX1, S1PR1, PNKD, MAPK3, MARK1, DACH1, JAK1, ASTN1, HMOX1, PTPRF, RTN1, MEAF6, RMDN2, SMTNL2, RETSAT, SDK1, RSPO2, COL28A1, ZBTB16, CELSR1, NTAN1, DPF1, ATG4D, ATOH8, MC4R, TXNIP, FBRSL1, SCML1, ARHGEF38, YPEL3, TMC1, SMIM12, BNC2, CLDN1, PPFIA2, RAB5IF, APRT, GINS3, DBT, ITPKC, SSPN, UBE2I, KCNMA1, ANXA2, TSPAN7, SATB2, SRPX2, TIGAR, RCBTB2, GALNT9, ASB8, RORC, NQO1, ZBTB43, IRS2, ATP6V1C2, EDA2R, MYCBP, STK11, PKD1, GTF2IRD1, COBL, SGK1, TBC1D24, DSEL, MTUS2, CCDC141, APMAP, PTGER3, LAMA5, PPARGC1A, BMERB1, KRT18, SYCP2, MIOS, PTK2B, TCP11L2, AKR1B10, OSBPL1A, AMY2B, PABPC4L, SDR16C5, PDLIM3, NPTX1, SORT1, KRT8, LRP1B, ZNF519, OVOL2, MT-ND5, SLC27A3, PTGFR, SLC38A3, STYK1, PAGR1, MT-ND4, SERPINB8, TIPE3, DRC3, PGAP1, TMED4, KCTD12, KNSTRN, LHX4, SPINT2, BEST2, CNTN5, PTCHD4, RHEX, BCL3, MACIR, PDZRN4, CDH7, DUSP23, UNC80, CLXN, PICK1, SRP9, NT5E, TGFBR3, SLPI, NRBP2, BZW1, MT-ND1, BRCA1, KLF5, NRXN1, TDRP, CYP3A4, P2RX6, RASEF, RORB, C21orf58, GEN1, NABP1, UNC5A, MYOM1, PPP1R17, TXLNG, SLC25A25, PAH, MAPK12, SCGN, SUMF2, DISP2, NAA20, SCRIB, RIOK3, APLF, TFAP4, TSC22D3, CYB5A, NPW, PCDHGA7, LRP8, GPC5, ARMH1, LRRC4B, PCDHGB5, NUAK1, DHCR24, LDHD, FGD4, LYNX1, CLDN18, FAM234B, ABCA6, CD164, TKTL1, APOD, MT3, C19orf18, EPHA3, STKLD1, C22orf39, GTF3A, EXTL2, CACNA2D2, ARG1, GPI, AHNAK2, ALDH1A1, TAS1R3, TRPM3, OLFML2A, SLC6A8, CD9, PLEKHG6, RRS1, CEBPD, CYP4F3, PCDH9, C8orf48, COL14A1, RPS4X, EML5, SACK1B, DGKB, PHKA1, CALB1, TACR3, CUL4A, AGMO, PTP4A1, RASSF8, VWA3B, MAMLD1, RAI2, ELAPOR1, FCHO2, MVP, EEF2, GPD1L, ZCCHC18, ZFHX4, OLAH, HCAR2, CA8, CYP4F11, SCG2, MREG, SRD5A1, NNAT, DPP6, ATP5PB, CHEK2, F3, ALDH4A1, SLC60A1, BBS2, TMEM47, RRAGC, CCDC33, ARHGEF4, ABCA10, PLCL1, SH3TC2, EYA1, ST3GAL5, ANKRD22, IGSF9B, PCOLCE2, MS4A8, RPS6KA1, C12orf42, CCNA1, URB2, GAS2L1, LONRF3, COPS9, PITHD1, ACTMAP, MICOS10, RPL13A, PKP3, PPM1L, KCNJ6, BAIAP2L2, SMOX, RETREG1, SLC25A13, LIPT1, FST, SYNC, SH3GLB2, ACOT12, QPCT, EEF2K, TMED10, ESPN, MAPKAPK2, GBP6, AKR1D1, CDH22, CYFIP2, XKRX, GALNT18, ST3GAL1, CHRM3, RPRM, H2BC26, CATSPERB, GGCT, CKB, BEND2, FMO5, NIBAN2, NUPR1, NTHL1, RHPN2, CDC42SE2, KLHL21, STK17B, TSPAN8, TRIM9, QRSL1, FOSL2, AK3, OR10G3, SLC24A2, LYRM7, DGKG, NMNAT2, FSTL4, RFXAP, FRMD3, LINGO2, TMPRSS4, CDKN2B, KCNE1, SAV1, ANKRD6, TNFRSF25, CBX2, MOSMO, TMEM31, METRN, NEMP2, CHST9, EEIG1, PDE4DIP, HARS1, PPP1R36, PTPRO, CABP1, TMED5, KANK1, ARSA, STX1A, MT-CO3, TMT1A, PIP4P2, SLC1A5, NKAIN2, NFIC, NBPF20, SOX9, SMIM5, NEB, MORN3, NOS1, C19orf81, EZR, ZNF157, TMEM53, POLR1A, DVL1, ATMIN, CACNG2, DNAH11, ADIPOR2, GAL, COL17A1, CREG1, MT-CYB, RTN4RL1, DUSP22, FLNA, FEZ2, RMI1, DEPTOR, KRTCAP3, UBAC1, CLIC6, DSP, CCNG1, OGFOD1, LINGO4, ANKRD36B, TRIM56, KCNH7, STAG3, SFT2D2, SLC32A1, RHBDL2, PEF1, SNTG2, ALDOA, TMTC2, PRSS12, TSPAN12, QRFPR, ECHDC3, MORC1, PGLYRP2, LRATD2, NRDC, RHBDL1, ESR2, DPP10, EYA4, RGS16, DYNC1I1, SLC28A3, CLDN4, TMEM178B, CST2, KDM6A, MTCH1, PRR15L, MEIOB, SLC38A1, FLVCR2, TAS1R1, LMX1A, NCBP2L, LYPD6B, CHI3L2, RALYL, AMFR, RNPC3, TDRD9, EFCAB14, FRMPD3, KATNAL2, LYPD1, TRABD2B, HK2, MISP, SLC25A6, TTPAL, PCDH1, PCDHGA1, SIPA1L1, SLC38A11, CAMSAP3, SESTD1, SLC26A5, DTNA, POMGNT1, EBPL, FKBP5, POLR3B, SH3YL1, S100A11, ABCD2, FBXO2, HFM1, IVD, GAS6, CA14, TMEM187, TSPAN1, CPLX2, RFC3, FBXW12, NUDT16, HSD11B2, MT-ND4L, ABHD4, UBE2QL1, GLRX2, BMAL2, GLUL, RHNO1, GFRA2, MCRIP2, OTC, SRGAP2, C16orf95, PSME3, GLIS3, BTBD16, ZNF276, MYO16, TSC22D1, NNT, HCRTR1, MROH1, RPL7A, ASXL3, ANGPTL7, FFAR4, RNF32, PTPN11, ZNF608, IL17REL, MTF1, CAB39L, TNMD, MBNL3, GRM8, KCTD17, NR6A1, OR7C1, CFAP251, ENAH, C2orf66, LMOD2, CTSE, HEPHL1, HAL, CDH20, ACO2, MAP3K19, CACNA2D3, SYTL4, SEPHS2, UGP2, CDKN1A, RPS19, BMP8B, PYGB, MAPK11, CHCHD5, ELK3, ADCY9, RNASEH2C, MEGF11, CAPN10, REEP4, SAMHD1, SLC35D4, MSMB, THSD4, MAOA, CDKN1C, AK2, CCNQ, BSG, MPV17L, CIMAP2, TRMT9B, DCHS2, CACNA1E, TRDN, ABCA7, MT-ND6, FGD5, SLC10A6, MKLN1, BCAS1, PHAF1, KAT8, C14orf180, SMYD2, SYT3, GCK, PCDHA4, TEX261, AHCY, CES4A, TBX19, NECAB2, ZBTB46, CCDC74A, FAM78B, PCBP3, POR, HMGCL, ERI1, EPS15, ASPG, OVCH1, LIN28B, FZD4, PANK1, RPS2, DCDC1, TMTC1, UHMK1, SAA1, TP53INP1, VTN, CLVS2, TOX2, FAM107A, DOCK9, CNOT12, USP43, VWA5A, RABL6, TMEM61, RIPK4, ELMOD3, VRTN, C2CD4A, B4GALT5, MDM2, MFSD6, CXCR4, SLC26A2, MT-CO2, RAB11FIP1, BLM, ABCA2, PHACTR3, SLC38A6, DNAI4, XYLT1, ACOT8, MTRF1, CEND1, SLCO4A1, IGFBP5, NOVA1, LOC102724594, MUC19, PKP2, PRR15, PRAG1, PLCH2, THNSL2, SYT10, NDRG4, BOLA1, TRIM36, CKAP4, ELF3, SNTG1, CACNA2D1, CENPW, CEACAM20, NAT16, CDC7, ADAMTS2, NR0B1, ZNF488, MAEL, BEND7, C1orf122, LRRC2, SSX2IP, TIAM1, CAVIN1, PPTC7, POTEB3, FBXO31, TRNAU1AP, PLXNB1, KLHL1, GADD45G, ZBTB7C, SNX21, VSIG10, FASN, TFCP2L1, TMEM132C, ILDR2, DMD, THRA, PDPN, MCCC2, TPD52L1, IRAK3, CD109, PCDHA10, MT1X, GNMT, JPH1, BRINP2, WDR43, PDE1C, ITGA6, SH2D6, ORAI3, AVIL, CUX2, TESMIN, WDR31, GNAT2, GALNT17, FBXO10, ALDOB, MYRFL, NRG3, FILIP1, PIK3R3, PGAP4, RGS5, MB, CYP27A1, B3GNT7, BCR, ARMC12, ZNF385A, PAIP2B, DMTN, ABLIM3, HS3ST6, VAMP3, CD24, GHR, DCXR, TSC2, DMRT2, CYP11A1, DYSF, RPL18A, SLC5A9, CNTLN, SLC2A1, RPL8, ETV1, ACAN, ASCL1, CFC1, GSN, NPIPB13, S100A10, MAST4, CNKSR2, GRB10, CCDC74B, FNDC7, POTEI
